Gene lists read by software from the paper's tables and supplementary files (Rummagene). Names were converted to human gene symbols, whatever the organism studied; row order is not kept.

Genes (40): ENSA, DCUN1D1, EIF2A, EIF4EBP2, CTSD, DNAH11, CCSER1, CXCR4, CRHBP, DRD3, EHMT2, DGKQ, FBXO36, E2F1, CRHR1, DRAM1, DRG2, FBXO25, EIF4G1, DNAJC13, FBXO7, DNAJC6, CSMD1, RETREG3, DLG2, EIF4E, CUL2, DRD2, CRACR2A, CTNNB1, DSCAM, DNM2, DDX3X, CXCL12, CYCS, DDIT4, ETV6, CYP17A1, EFCAB6, FBN1
Column: 41531_2017_15_MOESM1_ESM.docx-5-Supplementary_Table_5_continued
Caption: Thirteen of the fifteen published PD GWASs met our inclusion criteria (Supplementary Table **1**)  Supplementary Information

Genes (39): GNA12, HMOX2, FGF12, GPATCH2, HPGD, H1-10, HCAR1, HLA-DQA2, FER, GBA1, HP, GCH1, HS3ST1, GSK3B, HLA-C, HLA-DQB2, GAS2, HIP1R, HLA-DQA1, HLA-B, HLX, HLCS, GLDN, GPR37, HAVCR1, HMOX1, GJB2, HLA-DRB1, HSPA8, HTRA2, GDNF, FPR3, FOXO1, HLA-DRA, FRMD4A, HLA-DQB1, HSPA5, HK2, GAK
Column: 41531_2017_15_MOESM1_ESM.docx-5-Supplementary_Table_5_continued_7
Caption: Thirteen of the fifteen published PD GWASs met our inclusion criteria (Supplementary Table **1**)  Supplementary Information

Genes (37): HUS1, IL2, KDM2B, JARID2, KPNA4, IL10, JAK2, CARMIL1, LRP1B, CXCL8, INS, ITGA8, LAMP2, IFNG, IL4, ITGA6, LRP1, IL1B, LRPPRC, IL2RA, IL6, ITGA2B, KANSL1, KIF14, IL5RA, LMX1A, LDLR, IGF1, LAMP3, KIF11, KCNA5, LAMP1, LIPC, IL5, LMX1B, INSR, ICAM1
Column: 41531_2017_15_MOESM1_ESM.docx-6-Supplementary_Table_5_continued
Caption: Thirteen of the fifteen published PD GWASs met our inclusion criteria (Supplementary Table **1**)  Supplementary Information

Genes (35): MCFD2, MRPL3, MCC, MPI, MRPL18, MTARC1, MAP3K7, NCAM2, MCPH1, MAOB, MBNL2, MAS1, MCCC1, MARK2, MAP1B, MAP2K6, NAPB, MICAL2, MTERF3, MITF, NDEL1, MREG, MED13, LRRK2, MRPL19, MBP, LRRC25, MAPT, MMRN1, LSM7, MAOA, LTBP1, MSX1, MC1R, MYO1E
Column: 41531_2017_15_MOESM1_ESM.docx-6-Supplementary_Table_5_continued_7
Caption: Thirteen of the fifteen published PD GWASs met our inclusion criteria (Supplementary Table **1**)  Supplementary Information

Genes (39): PLG, PALD1, PLAUR, NEDD8, NLGN1, PIK3CD, NPTX2, NSF, PLAT, PRF1, PARD3, OCA2, NOS1, PITX3, PINK1, NEUROG2, PCDH8, PPM1L, PLOD1, PLCB4, PARK7, NEGR1, PCM1, NOS2, NEO1, PLAU, POU2F1, NTF3, NMT2, NEDD9, NEDD4, NR5A1, PLEKHM1, NDUFAF2, PRKN, NR4A2, TWNK, PLA2G6, PLS1
Column: 41531_2017_15_MOESM1_ESM.docx-7-Supplementary_Table_5_continued
Caption: Thirteen of the fifteen published PD GWASs met our inclusion criteria (Supplementary Table **1**)  Supplementary Information

Genes (41): PRKG1, SAMD4A, PTPN1, RAP1A, SCNN1A, SCIN, SEMA3E, SEMA6D, PTEN, PSEN1, SDC1, RAC1, RAI1, PSEN2, RIT2, RER1, SCARB1, RFX3, RUFY3, PROK2, RPL7A, RXFP1, RAP2A, SCAMP5, THAP12, RPH3AL, RGMA, PTPRT, PSAP, RHOA, RPL38, PRKCE, ROBO2, RUNX3, RAB29, RBFOX1, SCARB2, SCN2A, RFX4, RXRA, RCOR1
Column: 41531_2017_15_MOESM1_ESM.docx-7-Supplementary_Table_5_continued_7
Caption: Thirteen of the fifteen published PD GWASs met our inclusion criteria (Supplementary Table **1**)  Supplementary Information

Paper: PMC5460267
